Paper: PMC11640923
Source: Rummagene, which extracts columns of genes from supplementary tables. Genes are given as human symbols even where the study used another organism, and not in the table's order.

Column: ijms-25-12987.nxml-Table_2-Gene
Genes (6): OPTN TBK1 C9orf72 CHMP2B CHCHD10 TMEM106B
